Gene lists read by software from the paper's tables and supplementary files (Rummagene). Names were converted to human gene symbols, whatever the organism studied; row order is not kept.

Genes (53): TIMP1, CNTN1, APOE, APLP1, SCG3, IGFBP6, COL6A1, PCSK1N, A1BG, APOD, AMBP, ACTG1, FAM3C, CNDP1, CLSTN1, ALDOA, NCAM1, THY1, TPI1, CTSD, APOA4, CDH2, SERPINA3, SOD3, CLU, GSN, B2M, SELENBP1, C3, CD14, PEBP1, KLK6, NRCAM, CHGB, AGT, IGFBP7, TTR, CHGA, SPARCL1, IGFBP2, B3GNT6, PTGDS, CHI3L1, CFB, CP, FCGBP, NPC2, SPARC, CST3, SERPINF1, FGA, AZGP1, CHL1
Column: neur.2024.0050.nxml-Table_2-Short_name

Genes (48): PTGDS, TXN, CDH2, IGFBP7, ACTG1, CFB, APLP1, TTR, CP, CFI, NCAM1, CHI3L1, FCGBP, CLSTN1, B4GAT1, C3, A1BG, CHL1, HPX, AMBP, AGT, PEBP1, NRCAM, CLU, PPIA, SCG3, CST3, FGA, SPARC, PCSK1N, TIMP1, APOA4, SPARCL1, CNTN1, GSN, CHGB, THY1, COL6A1, CHGA, FAM3C, IGFBP2, APOH, SERPINA3, KLK6, SOD3, CNDP1, AZGP1, APOE
Column: neur.2024.0050.nxml-Table_3-Short_name

Genes (48): SPARCL1, SELENBP1, APLP1, CLU, FAM3C, LRG1, C1S, PCSK1N, NRCAM, IGFBP7, CNTN1, GSN, CST3, AGT, B2M, CDH2, SERPINA3, ACTG1, FCGBP, CHL1, APOE, IGFBP2, TPI1, SCG3, CLSTN1, NCAM1, CNDP1, SERPING1, FGA, PEBP1, PTGDS, CD14, TXN, B3GNT6, IGFBP6, CHGA, THY1, SOD1, TIMP1, SERPINF1, CP, COL6A1, APOD, C1QB, SOD3, SPARC, TTR, CHGB
Column: neur.2024.0050.nxml-Table_4-Short_name

Paper: PMC11462427
